Source: Rummagene, which extracts columns of genes from supplementary tables. Genes are given as human symbols even where the study used another organism, and not in the table's order.

Genes (11): EGFR, FAT1, RAB27A, PHF6, UNC13B, MYH11, IKZF1, CDKN1A, BCL2, SH2B3, TAL1
Column: bs9-6-e00186-s001.pdf-1-ABCB1

Genes (9): LYST, NF1, CYLD, IL7R, FBXW7, BCL6, WAS, EP300, CEBPA
Column: bs9-6-e00186-s001.pdf-1-ABL1

Genes (8): MAF, TET2, SMC1A, DDX3X, MAFB, EPHA7, ITK, FGFR3
Column: bs9-6-e00186-s001.pdf-1-ADAM

Genes (9): DIS3, JAK1, MYC, FLT3, SMC3, BRAF, MAPK1, RUNX1, EZH2
Column: bs9-6-e00186-s001.pdf-1-AKT1

Genes (7): CALR, NPM1, XIAP, PRMT5, TENT5B, TP53, JAK2
Column: bs9-6-e00186-s001.pdf-1-ALAS2

Genes (8): PRPF4, TRAF3, XPO1, GATA3, MPL, NRAS, CRLF2, JAK3
Column: bs9-6-e00186-s001.pdf-1-ARID1

Genes (9): IDH1, SF1, CCND1, ECT2L, KIT, FANCC, CSF3R, PAX5, PTEN
Column: bs9-6-e00186-s001.pdf-1-ASXL1

Genes (10): CCND3, KRAS, ZRSR2, SUZ12, U2AF2, MYD88, FANCG, CUX1, IDH2, EED
Column: bs9-6-e00186-s001.pdf-1-ATM

Genes (26): NRAS, PTEN, SETD2, FAT1, ZRSR2, TCF3, ASXL1, MYH11, TENT5C, MPL, ATM, SH2B3, JAK3, EP300, NOTCH1, ARID1A, CCND3, DNMT3A, KMT2D, SETBP1, NF1, KRAS, NOTCH2, PTPN11, KMT2A, TET2
Column: bs9-6-e00186-s001.pdf-2-Gene

Paper: PMC11049728
